Paper: PMC12770814
Source: Rummagene, which extracts columns of genes from supplementary tables. Genes are given as human symbols even where the study used another organism, and not in the table's order.

Column: LARY-136-384.nxml-TABLE_2-ORs
Genes (29): OR1A2, OR1D2, OR51B6, OR5A2, OR10A6, OR10G4, OR5K1, OR52N5, OR52E5, OR4A5, OR3A1, OR52D1, OR5AN1, OR51E1, OR2W1, OR1G1, OR2T34, OR2J2, OR51L1, OR4F5, OR5P3, OR51E2, OR51M1, OR4K15, OR10G7, OR2J3, OR1A1, OR2C1, OR56A5

Column: LARY-136-384.nxml-TABLE_4-ORs
Genes (30): OR8B8, OR7D4, OR2M3, OR7C1, OR10A6, OR10G3, OR5M9, OR8D1, OR2T10, OR6F1, OR51E2, OR1A1, OR2L5, OR10G7, OR8B3, OR52A5, OR51E1, OR2V1, OR1D2, OR5A1, OR5A2, OR3A3, OR5K1, OR4M1, OR5AN1, OR2AG1, OR2M4, OR11G2, OR2T2, OR2B11

Column: LARY-136-384-s001.xlsx-OR-Ligand-Table_S1_Whole_OR-Odorants_pairs_based_on_M2OR_v_1
Genes (372): OR6C75, OR13J1, OR56B4, OR8S1, OR2A4, OR2A12, OR2F2, OR5D18, OR5AS1, OR8G1, OR7A10, OR51B5, OR13C2, OR3A3, OR8U1, OR4K2, OR5T2, OR13H1, OR4C3, OR2Y1, OR6C3, OR6C65, OR56A1, OR6B1, OR8B12, OR2AG1, OR4C11, OR14K1, OR5AL1, OR1C1, OR4A47, OR5M10, OR52D1, OR10G9, OR9I1, OR5B12, OR13C9, OR5AU1, OR8D4, OR9K2, OR6N1, OR4M1, OR11H2, OR6C2, OR10D3, OR6Y1, OR2J2, OR56A5, OR6B3, OR52N4, OR2T5, OR2T6, OR2H2, OR2A1, OR52E6, OR4K13, OR2M7, OR2T2, OR1A2, OR1L4, OR5K1, OR5H1, OR51B2, OR2T11, OR13C8, OR14A2, OR10AG1, OR2M4, OR6A2, OR4D6, OR4X2, OR51G2, OR10S1, OR7A5, OR2AP1, OR1I1, OR4X1, OR10G6, OR11H1, OR5H6, OR2A7, OR5AK2, OR5D13, OR10G7, OR1N1, OR8K3, OR9G4, OR1J1, OR51I1, OR10K2, OR11L1, OR2L2, OR10V1, OR2A14, OR4C6, OR13A1, OR52L1, OR10A6, OR2A25, OR2A5, OR10J5, OR2M5, OR11H6, OR10C1, OR8B4, OR6S1, OR2C3, OR5M11, OR52N5, OR4D2, OR5T1, OR52J3, OR1S1, OR2L5, OR52I1, OR10Z1, OR7E24, OR51B6, OR2D2, OR5L1, OR4C15, OR52E5, OR9G1, OR51M1, OR3A2, OR5F1, OR6N2, OR8U9, OR5H14, OR5H2, OR6K2, OR5V1, OR4D5, OR4F16, OR8U3, OR10AD1, OR1F1, OR2T29, OR10X1, OR2A2, OR1J2, OR5W2, OR6B2, OR5AC2, OR4C5, OR2T8, OR5D16, OR2G3, OR8K5, OR5M8, OR4M2, OR2AG2, OR52P1, OR7A17, OR2B2, OR9G9, OR2T4, OR6C70, OR12D3, OR10G4, OR4Q3, OR2B8, OR5M3, OR4D9, OR1E2, OR10A4, OR13G1, OR5C1, OR4F5, OR51I2, OR2T34, OR1K1, OR2AK2, OR2V1, OR6C6, OR2M2, OR2J3, OR6V1, OR4K17, OR10A3, OR10H4, OR1N2, OR4L1, OR1D2, OR14C36, OR1M1, OR10J1, OR2T33, OR5I1, OR6Q1, OR8J3, OR4A5, OR52W1, OR6J1, OR2L8, OR8K1, OR1L6, OR52E2, OR4F6, OR10H5, OR8B2, OR7G2, OR4F17, OR2M3, OR51A2, OR10H1, OR12D2, OR2W1, OR2B6, OR2B11, OR2T10, OR13F1, OR51T1, OR51D1, OR4D10, OR8B8, OR52E8, OR52B2, OR10Q1, OR1A1, OR52H1, OR2H1, OR5B21, OR8G5, OR4K15, OR7C1, OR8U8, OR2C1, OR8H3, OR2AE1, OR5B17, OR6K3, OR52E4, OR56A4, OR51S1, OR5P3, OR5K4, OR52K1, OR6C68, OR8I2, OR9Q1, OR51A7, OR4K3, OR51E1, OR2AJ1, OR9Q2, OR11H12, OR4C16, OR7D4, OR52I2, OR13C5, OR4K5, OR2W3, OR52B6, OR13D1, OR2B3, OR1G1, OR2T35, OR56A3, OR4A16, OR2S2, OR2D3, OR5AR1, OR51F1, OR5AN1, OR4C46, OR52N1, OR2K2, OR9A2, OR6K6, OR4S2, OR2F1, OR10K1, OR51Q1, OR51E2, OR52M1, OR5K3, OR51B4, OR5P2, OR5A1, OR4P4, OR6T1, OR8H1, OR6M1, OR14L1, OR2T1, OR1D5, OR7D2, OR4C12, OR2G2, OR4D1, OR14I1, OR5D14, OR8D1, OR3A1, OR52K2, OR4F15, OR10R2, OR10W1, OR2AT4, OR5AP2, OR1Q1, OR52A5, OR6C74, OR56B1, OR52R1, OR2A42, OR5K2, OR9A4, OR8A1, OR10G8, OR1L8, OR4E2, OR2V2, OR6C76, OR6P1, OR2T3, OR8D2, OR51A4, OR5T3, OR6C1, OR6X1, OR5A2, OR5M9, OR10A7, OR52N2, OR4K1, OR6F1, OR1L3, OR10T2, OR5M1, OR51L1, OR2L3, OR51V1, OR13C4, OR7G3, OR10A2, OR5B2, OR51G1, OR1S2, OR11H4, OR52A1, OR2G6, OR1L1, OR4N4, OR14J1, OR1J4, OR4S1, OR11G2, OR4N2, OR13C3, OR10P1, OR1E1, OR10H2, OR4A15, OR52B4, OR11A1, OR5B3, OR10A5, OR2J1, OR2L13, OR4B1, OR2Z1, OR51F2, OR8J1, OR8B3, OR10H3, OR5J2, OR6C4, OR10G3, OR4F21, OR8H2
